Source: Rummagene, which extracts columns of genes from supplementary tables. Genes are given as human symbols even where the study used another organism, and not in the table's order.

Genes (21): AGAP1, ARHGAP8, CDKN2A, CDKN2B, CNNM2, COL1A2, COL3A1, COL4A1, EDNRA, HSPG2, IL1B, IL6, KL, MMP2, MMP9, RAB31, RBBP8, SERPINA3, SOX17, STARD13, VCAN
Column: 13041_2020_620_MOESM1_ESM.xlsx-Table_S6-Table_S6_Known_genes_in_SAH
Caption: and all participants provided written informed consent. Comprehensive clinical information was provided in Table **S1**  Additional file 1: Table S1. Sample background information. Table S2. Basic information of sequencing. Table S3. reads mapping statistics. Table S4. Variation distribution statistics. Table S5. Variation filtering threshold. Table S6. Known genes in SAH. Table S7. Interacted genes with known genes in SAH

Genes (47): ADCY8, CD36, CHD8, COL14A1, COL20A1, ENTPD2, ESS2, EXT2, FBLN2, FGFR2, FGFR4, FLT4, FMN2, FZR1, HMOX2, HSP90AA1, ID4, IL12RB1, ITGA2, LAMB1, LAMB2, LRIT1, MALT1, MAP4K4, MAPK8, MYH1, NCAM1, NCAN, NMUR1, NOTCH3, NOX4, NR1I2, P4HA2, PHLPP2, PIKFYVE, POLE, RPS6KA1, RUNX2, SULF1, TAX1BP1, TJP1, TLR2, TNRC6A, TPP2, TRPM6, TRPV5, USH2A
Column: 13041_2020_620_MOESM1_ESM.xlsx-Table_S7-Table_S7_Interacted_genes_with_known_genes_in_SAH

Genes (15): ABCB5, ARRB2, CHPF2, COL1A2, CPVL, DNAH2, DST, DUSP12, FBXO39, H2AC20, IQGAP3, MUC17, OR1G1, OSGIN2, RPTN
Column: 13041_2020_Article_620.nxml--Gene
Caption: SAH phenotypes by participating in the same network/pathway. Basic on previous studies, we collected 2**8**  The overlapped genes among the results from burden test, SKAT-O analysis and PPI analysisCD36COL14A1FGFR4FLT4FZR1ID4IL12RB1ITGA2MAPK8NCANP4HA2RUNX2

Genes (12): BMP7, CFAP65, CPA4, CTTNBP2, GAK, GPATCH2, KIAA0232, LLGL2, LMF2, NEURL4, ODF2, PAX3
Column: 13041_2020_Article_620.nxml--Candidate_genes_in_pedigree_1

Genes (7): ABCB5, ARRB2, CHPF2, COL1A2, CPVL, DUSP12, IQGAP3
Column: 13041_2020_Article_620.nxml--Candidate_genes_in_pedigree_2

Genes (13): ADCY8, COL20A1, FBLN2, FGFR2, LAMB1, LAMB2, MYH1, NCAM1, NOTCH3, NOX4, POLE, RPS6KA1, TJP1
Column: 13041_2020_Article_620.nxml--Candidate_pathogenic_genes

Genes (12): CD36, COL14A1, FGFR4, FLT4, FZR1, ID4, IL12RB1, ITGA2, MAPK8, NCAN, P4HA2, RUNX2
Column: 13041_2020_Article_620.nxml--Unnamed_1

Paper: PMC7249693
